Paper: PMC5777794
Gene lists read by software from the paper's tables and supplementary files (Rummagene). Names were converted to human gene symbols, whatever the organism studied; row order is not kept.

Column: oncotarget-08-115570-s002.docx-0-Gene
Caption: SEPN, suggesting distinct gene regulatory programs define these two tumour groups (Figure 3A and **Supplementary Table 4**)
Genes (152): DYNC2LI1, PREX1, CADM4, SPEN, DSTN, CTSL, ASXL3, MRPL50, MSANTD3, MS4A2, IARS2, TNPO1, HOXB6, VSTM1, C14orf132, SALL1, DHRS11, ATP5PD, CD24, SLC9A5, HOXD11, BMX, NAA35, SNRPB2, DCDC2, CXCL12, MRPL48, DENND4C, ATP8A1, IGF1, ERGIC3, OXNAD1, ZNF658, WDR38, EVA1A, HOXC10, YIF1A, NAV1, RIN3, DPF3, DRD1, ZNF641, PSD2, SLC12A3, WDR31, PCSK5, FOXE1, SLC51B, PSMD5, LOXL4, ZNF200, SRY, HEG1, HOXB13, ZBTB6, CMC1, CCDC81, SEPTIN9, IL17RB, TUFT1, RAB3B, SLC7A1, TM4SF4, ZNF462, ZNF396, UBL5, SIRT5, CASKIN1, FRAS1, STEAP4, MTRF1, SAR1A, PTPN3, CTBS, NALCN, YIPF3, CRADD, TOR1A, TLE4, WDR44, MTUS1, MUC12, TMEM185B, SLC8B1, AGA, UPRT, CREM, TDP2, CILP, SNX31, PRAC1, ATF7IP2, GPM6A, RAB11FIP1, MYLIP, SH3RF3, COL20A1, ASB17, TMEM60, SLC7A5, SP8, LGR4, AK1, CCDC186, ANKRD13B, DHRSX, NCOR2, VDAC3, DUSP14, APOBEC3G, CPNE4, LAYN, WT1, KIF1A, CEP104, ATP5PF, TFF2, APOO, ELMOD2, CYGB, CERS3, PCBP2, JAM3, NDUFB3, JPH2, ACSM3, LMCD1, KATNAL2, ARHGEF28, SLC6A16, XRCC4, DIAPH1, NT5E, MGST3, DLD, SIAE, ACOT13, ABCA8, CAMK2D, SCGN, ARMCX2, GPATCH8, HMGCS2, PGM5, IGFBP7, SPACDR, RXRA, NDUFB10, CFD, FBXO45, BRD7, PRSS23

Column: oncotarget-08-115570-s002.docx-0-SpinalEPN
Caption: SEPN, suggesting distinct gene regulatory programs define these two tumour groups (Figure 3A and **Supplementary Table 4**)
Genes (126): FAM76A, GK, LRRIQ3, EDDM3A, ITCH, C1GALT1C1, CHCHD5, CASQ2, SLC52A3, DPM1, GTPBP8, NDUFB5, XK, GSTA4, BRD2, MRPL15, VAPB, IFT57, GNAQ, CSTF3, MRS2, SOCS2, ASIC4, ROBO3, TDRD7, ZNF441, CACNA1A, ANKRD29, SLK, CDK7, KDELR3, CIMIP1, PIGP, WFDC8, SCG5, TRIM45, PDE7A, MIIP, TOB2, MTCP1, IL17RA, RFX3, RRAGB, CTSG, HOXB8, PTGR1, ARL15, MRPS18C, ISCA1, CCDC198, DPYSL3, CDH17, HOXD9, CDC16, SEC61B, TSC22D4, TMEM14C, ATXN1, NMB, CD58, MRPS6, PARD6B, RNF24, FGF9, DIPK1B, YPEL5, CFTR, GPT, TCF7L2, NIPSNAP3B, KLHDC7A, HS6ST1, STOML3, SYT14, FH, MTSS2, RCL1, FASTKD5, TFF2, FAM135B, TMEM64, CCAR2, SEZ6L, RIOK1, PRCP, HOXC6, CBLB, TASP1, PPAT, GLYAT, GIT1, DMAC1, ADAMTS16, DUSP11, RAD54B, ANGPTL7, MTMR12, SPATA4, EP400, ZNF541, IFTAP, RGS13, MATN2, NCKAP5L, SBSPON, THUMPD1, HIF3A, MBOAT1, COPB1, SPACA9, IFT22, EPB41L4A, WWP1, SMPDL3A, MOCS3, MTMR2, UBXN10, HSPB1, KLHL7, LRIG3, MMEL1, NEK3, GOLGA1, AGTR1, ATP6V1G1, NIPSNAP2

Column: oncotarget-08-115570-s002.docx-0-HOXA10
Caption: SEPN, suggesting distinct gene regulatory programs define these two tumour groups (Figure 3A and **Supplementary Table 4**)
Genes (133): PPA2, CD82, LSAMP, SLC2A6, ABRAXAS1, DCTN3, SLC18A2, NDUFAB1, EHBP1, KLHL9, FARS2, HOXC9, NEDD1, GMCL1, HCCS, SLC39A2, GRHPR, LHX2, SLC5A3, LIN7A, SOX11, CLDN1, FOXG1, EID2B, CAAP1, CCDC178, SLC19A1, AK4, ATRAID, POU3F3, LRCH1, CPA3, HPGD, GJA5, TRDN, NR4A3, LRRC2, AMT, PRXL2A, AKIP1, CCDC34, IKBKE, TMEM123, MRPS33, ARX, FMO1, ZNF480, TBC1D19, TFF2, LHX9, STAU1, CCT6B, VCF2, HOXB7, C11orf58, ZFAND5, RNF20, UBE2I, PLGRKT, CHEK2, SNAP91, TTC6, ZNF589, COL15A1, AMER2, PDLIM1, TGFBR2, SYDE2, FLRT1, MKKS, ZNF474, MPDZ, KCNJ13, PKP2, SAXO6, HINT2, FBXO16, CBS, ANXA4, ZNF19, MEGF9, SCARA3, TECR, MYH2, MLANA, ZNF382, TCTN3, EFNB3, POT1, CAPN10, PLA2G4A, KMO, FDX1, DCK, ZKSCAN3, APBA2, NUDT7, IQUB, PIERCE1, EPCIP, PRDX6, C2orf72, PLA2R1, RRAGA, RBMS1, ACAT1, SLC71A2, PRUNE1, FERMT1, UQCC1, TTC22, CBLL1, TBC1D4, MYOF, SERPINA3, PIGC, C16orf46, DLAT, TZMP1, GRSF1, MAP3K7CL, CYTL1, DMAC2L, CCN2, IL18, RPAP3, PLEKHG4B, DNASE1L3, PIGO, HOXA13, RTP4, POSTN, MYL12A

Column: oncotarget-08-115570-s002.docx-1-Gene
Caption: SEPN, suggesting distinct gene regulatory programs define these two tumour groups (Figure 3A and **Supplementary Table 4**)
Genes (369): TRAF5, IFT20, ALPK1, MARCKSL1, DUT, CFTR, PSTPIP2, VARS1, PPP1R3F, CHST10, CDYL, ULK2, CCT6B, SLC7A5, GLUD2, YPEL1, ZNF385B, FBXO46, KLF8, PPP6R1, GPR161, USP11, NLK, RGS19, COX11, SLC35F4, PPP2R1B, FXN, CASP6, SNRNP25, EMID1, DAB1, JPH2, SEL1L3, SELENOO, PRUNE2, ARHGEF28, CFAP410, ACTR3C, SEPTIN9, BRWD1, KLF16, LRCH2, EPB41L3, EML4, PDHA1, STAT2, HDGF, BMP4, TRMT1, VWA1, HOXA7, B3GAT2, RSL24D1, AKTIP, ARF5, ADSS1, PDCD4, SLC8B1, EFNB3, UVRAG, METTL23, SLC1A5, LYN, PARP16, CELF6, DNAJA2, PSME3IP1, FBLN1, AHNAK2, ATP5F1A, SCD5, FAM135B, CCDC71L, INHBA, SRSF8, IFITM1, GLIPR2, TRIM16, EMC8, TUBG2, KAT8, AREL1, PREX1, LDOC1, PI16, HAS2, DIRAS2, PABIR3, ARMC8, TARS3, YY1AP1, PPP1R12A, TICAM1, HSBP1, INTS14, ATL3, RRP15, SUSD1, FAM228A, CIAO2B, GCSH, THUMPD1, ZNF319, IDH3A, POLE, ARPC1B, MLLT6, FAM120C, FAM227B, EOLA1, DPH6, CPEB1, SHC4, PHRF1, KCNE4, UQCC4, INPPL1, CLMN, MTMR10, CCDC178, AQP1, ECI2, ARHGAP45, FKBP14, STEEP1, BAZ1A, NIPSNAP2, FNBP1, COL22A1, SPAG9, SCRN2, SNX1, RTL8A, HPSE2, SPMIP4, PDXK, POLR3C, MOV10, MPP3, JPT1, CILP, RTL8C, TNFAIP1, PPARGC1A, CREG1, PCSK1N, UAP1L1, PLD6, MORF4L2, DCAF6, LMBRD1, HINT3, TCEANC, CRTC2, DNAJC15, HOXC6, VWA5A, KIF27, RASD2, C17orf75, STX6, TMEM135, MXRA7, EHBP1L1, IKBKE, EOLA2, ZNF276, RABEPK, LRRC2, NCOR2, MCF2L, EZR, RBM11, GPRASP3, WIPF2, SYNDIG1, FUNDC2, SLC16A10, PEX12, COLGALT1, TOX, MTCH1, MAP7D3, MB21D2, CYB5D2, MCUB, ADRA1A, SMIM3, TRAP1, CHST9, C15orf40, C6orf62, FAM89B, FUT9, PARP14, TUFM, GALK2, CALHM2, XKR4, LRRC8C, HOXC9, DCUN1D5, CWC25, RTN1, CLEC16A, NDUFB10, NOD2, RPE65, ACTR3, ATXN1, UNC50, CRTC3, GDA, NCS1, ASH1L, PIGL, GKAP1, ST3GAL4, TMCO6, VPS45, NTN1, EPCIP, CHD1L, NDUFA5, HNRNPU, AIDA, BIN1, NDUFB6, ACOT9, REEP4, TIMM21, ARL2BP, APBA2, SNX31, EID1, RBBP7, PRRX1, DUS4L, ZNF808, EVA1C, HSPA13, DOT1L, PWWP2A, ANKRD27, TGFB3, PPM1F, COQ7, NGLY1, RAB40AL, AGAP1, HOXB8, GNB5, MECOM, SHB, ZKSCAN8, CD300LG, DRG2, CLIC4, GABARAPL2, DAP3, CTDSP2, EFHD2, YEATS2, CMC4, MRPL2, TBX19, HOXB6, ZNF275, TPM2, PCLO, ERI2, NSMCE3, HOXC10, CCN2, GLOD4, JAM2, SLC2A1, COLEC11, HIC2, ZFAND2B, PNPLA4, SOD1, ZIC1, CYP11A1, MKNK2, TSN, ELP5, C1GALT1C1, TMEM109, ARMCX3, TCTN2, ZIC4, BCAR3, DDX39A, RABL6, PYROXD2, CLTRN, PLCL2, SLC27A6, LIFR, KRABD2, TSPAN6, DYNC1LI2, BGN, SGPP2, PRKCD, PCYOX1, VPS35, PRKAB2, DGCR2, PIAS3, CA5B, FAM76A, SAMD4A, CD24, SACS, ORC3, ZNF800, PAK1, PHB1, CERK, ZNF23, MFSD6, RIMS3, FZD2, ZNF483, IMMP2L, CTTN, EPB41L5, USP22, MRPL39, MYH9, SFT2D2, CACNA1A, ARMCX2, CPNE4, ANGPTL4, ZIC2, GMNC, SNED1, MTHFR, PIK3R3, GFOD1, RAB9A, GALNT17, RGMA, GNPNAT1, RASSF3, TIMM8A, NECAB2, MTFMT, AMOT, RRAGB, C11orf71, ANKRD13D, PPP1R9A, CARS1, PUSL1, MED15, RANGRF, TMOD1, TCEAL3, C6orf89, CTTNBP2, HOXB7, CHEK2, ASTN1, SCN1A

Column: oncotarget-08-115570-s002.docx-3-Gene
Caption: SEPN, suggesting distinct gene regulatory programs define these two tumour groups (Figure 3A and **Supplementary Table 4**)
Genes (145): KATNIP, XKR4, BCL2L2, EFHC1, NFAT5, USB1, IL17RD, KIAA2013, TLK1, DENND2B, UNC13A, LRRC8B, HDAC4, BSN, ANTXR2, ITPKB, PRPF40A, SUMF1, IL1RAPL1, PHLPP2, COTL1, SBK1, SS18L1, RBM20, CHST1, APPBP2, KIAA1958, MESP1, FAM117B, C2orf69, TRMT10A, GAREM1, TNIK, SGMS2, PJA1, ACVR1C, HTT, ZBED3, TBX5, ELAVL3, PRRT3, PCTP, TGFBR2, MBOAT7, AFF1, BRSK1, GABRB1, TSPAN6, FLNB, GPR155, DPH3, TP53INP2, TNKS2, SAMD12, KIF21B, EPHB2, CBFA2T3, GPSM1, ALPL, LSAMP, FAM168A, ACOT13, C2orf68, SEMA7A, GRM3, FASN, CTXN1, SLC44A1, ZFAND3, SYNPO2, SLC5A3, MATN2, NR4A3, SNAP25, CUL5, MATCAP2, SLC35G1, AR, FRMD5, MARCKSL1, KHSRP, IGDCC3, RBM24, SAMD8, MTMR4, MTMR9, TMED1, NEXMIF, STK35, GRIN2D, CAMK2B, RTN4R, DOK6, SCN8A, DSG2, GRSF1, ITPR1, PKIA, MAPT, TBC1D4, ADAMTS2, DIRAS1, PTTG1IP, DTNA, PSD2, CIB2, TGOLN2, ONECUT2, CNTNAP2, EFNB3, FNDC4, MTSS2, NAV1, NFIX, TMTC4, RNF112, PPP3CB, NAV2, SOX11, RALGPS2, PAX3, BEND4, MGAT3, KDM4A, EEPD1, TMEM132B, VANGL1, MAGI3, PKDCC, CITED2, SLC35A1, GXYLT1, DIAPH1, MTSS1, NCOR2, SLC38A2, FXR2, FAM117A, CADM2, KCNK3, SERAC1, KCNQ5, NRXN1, HERC6, VASH1
